Paper: PMC4702374
Source: Rummagene, which extracts columns of genes from supplementary tables. Genes are given as human symbols even where the study used another organism, and not in the table's order.

Column: 13073_2015_Article_255.nxml--Gene_symbol
Caption: SNP reached genome-wide significance (Fig. 1b). The previously described signal in CYP4F2, rs2108622 [22, 2**3**]  Thrombin signalling pathway as reported by IPAADCY2PRKCEITPR1EGFADCY9PLCB1ARHGEF4PLCE1EGFRARHGEF3PRKCHMYL9
Genes (12): EGF, PLCB1, ARHGEF3, ADCY2, ADCY9, MYL9, ARHGEF4, ITPR1, PLCE1, PRKCE, PRKCH, EGFR
